Paper: PMC13374767
Source: Rummagene, which extracts columns of genes from supplementary tables. Genes are given as human symbols even where the study used another organism, and not in the table's order.

Column: v2.xml-Table_2-Gene
Genes (14): G6PD, CYP3A4, VKORC1, CYP2C9, TPMT, CYP4F2, CYP2D6, SLCO1B1, CYP2C19, CYP3A5, CYP2C8, NUDT15, DPYD, CYP2B6
